Paper: PMC10996972
Source: Rummagene, which extracts columns of genes from supplementary tables. Genes are given as human symbols even where the study used another organism, and not in the table's order.

Column: iovs-65-4-6_s001.pdf-1-Gene
Genes (9): TGFBI, ACTB, TNF, TGFB1, MMP9, HPRT1, COL13A1, ICAM1, SDHA
